Paper: PMC8722701
Gene lists read by software from the paper's tables and supplementary files (Rummagene). Names were converted to human gene symbols, whatever the organism studied; row order is not kept.

Column: pgpm-14-1701.nxml--TCGA_Dataset
Caption: In addition, the 23 common DEGs were analyzed by univariate and multivariate Cox regression (**Table 1**)  Univariate and Multivariate Cox Regression (Forward LR Model) Analysis the 23 Common DEGs to Detect the Correlation Between DEGs Expression Levels and Clinical Outcome of LN− Early-Stage BC PatientsHRACADLACMSDADAMTS8ADH1BADH1CADIPOQBPIFB1CALYCRISP2FABP4LEPLRRC10BMSMBNPWOTORPLIN4TIMP4TMEM132CTNMDTUSC5WDR72ZBTB16ZNF560
Genes (23): ACADL ACMSD ADAMTS8 ADH1B ADH1C ADIPOQ BPIFB1 CALY CRISP2 FABP4 LEP LRRC10B MSMB NPW OTOR PLIN4 TIMP4 TMEM132C TNMD TRARG1 WDR72 ZBTB16 ZNF560

Column: pgpm-14-1701.nxml--Unnamed_7
Genes (24): ACADL ACMSD ADAMTS8 ADH1B ADH1C ADIPOQ BPIFB1 CALY CRISP2 FABP4 HR LEP LRRC10B MSMB NPW OTOR PLIN4 TIMP4 TMEM132C TNMD TRARG1 WDR72 ZBTB16 ZNF560
